Gene lists read by software from the paper's tables and supplementary files (Rummagene). Names were converted to human gene symbols, whatever the organism studied; row order is not kept.

Genes (11): AQP1 AQP10 AQP12A AQP2 AQP4 AQP5 AQP6 AQP7 AQP8 AQP9 FUT1
Column: cells-09-02678.nxml--AQP_Classification
Caption: aquaglyceroporins, and a third family that is comprised of AQPs with uncharacterised functions [2,19] (**Table 1**)  Classification and permeability characteristics of AQPsH2OAQPsAQP1AQP2AQP4AQP5AQP6AQP8AquaglyceroporinsAQP7AQP9AQP10Unorthodox-AQPsAQP12

Paper: PMC7763964
